Source: Rummagene, which extracts columns of genes from supplementary tables. Genes are given as human symbols even where the study used another organism, and not in the table's order.

Genes (792): NUMA1 RPL17 PIH1D1 HSPD1 VIM HNRNPR CDC42EP1 PNPLA6 USP9X DHX16 MAP1B SKIC8 HSP90B1 FOXK2 EDC3 ABHD14B PSMA2 HOXA10 RPN1 NDUFS1 PPP2R1A TSEN34 NUP93 TSPYL1 RHOT2 TRMT2A ANKRD28 DDX41 STOML2 DHFR SEC13 HAT1 YARS1 MCM7 CTTN RPS18 RPL9 SSR1 TCP1 POM121C BAG5 XRCC1 SLC25A6 APBB1 PDIA4 DHX36 SRRT PFAS PIK3R2 CLPX RPA2 PPP6C NMT1 CLPB CDC37 SSB MYBBP1A GCAT TRIM32 ALDH18A1 HNRNPU HNRNPUL1 IGF2BP1 MRPS34 NXF1 SMU1 BAG2 DNAJB11 RPS3 RPS27A H2BC18 KDM3B VDAC3 SF3B3 TNRC18 SDF4 PRMT1 PSMD11 TUBB4A U2AF1 ABCF1 DSP LMNB1 SUCLA2 PRDX1 CDKN2A TUBG1 DDX17 NDUFS2 DCTPP1 GMPPA RPL13 GMDS PHGDH ATP2A2 ACTC1 RPL7A IQGAP2 MCM3 SHMT2 HAX1 DDOST PUF60 ACAT1 TPP1 ESYT2 HSPA8 KPNA2 RPL3 ASNS XPOT HERC2 TUBA1C CUL7 HSD17B10 OBI1 NTPCR HSPA6 HSPA4L NOP14 CHP1 ACTA1 NSF PSMD12 POLD1 DIS3 P4HA1 SMARCC1 SET IPO4 ALDOA DUT PSMB1 PPP2CA RPL23 CDC5L SLC25A5 ATP6V1H TARDBP CHD4 CDC73 SIPA1L2 SRSF5 MTHFD1 SF3A1 DDX20 PPIB DDX5 RPS23 CPSF3 NOP56 SALL1 RPS25 PAICS PFN1 H2BC26 TRAP1 PSMD2 SHPRH SNRNP200 PSMA5 RPS5 RPL27A NELFA GRWD1 CLTC HUWE1 GTF2I MTPN SF3B5 PRPF4 DDX46 GPN1 DYNLL1 U2AF2 AKAP8 SERPINH1 IQSEC1 RPS6 OSBPL8 IPO5 WDR48 CSNK2A1 UTP14A GALK1 CCT6A PCBP2 CCT8 MIF TPI1 RPL26 CCDC97 RPS16 PTGES3 MAGED4 PSMC2 PSMC4 SMARCA5 GIGYF2 LARS1 ALDH3A2 PYCR2 RPL5 FBXO7 ACTB HMGB1 MAGED2 ACTBL2 NAMPT HSPH1 AAMP SLC25A1 ARF4 RBBP7 ALDH1L2 HNRNPH1 GFPT1 RPL12 CEP170 RPL22 SMARCA1 AMOT PRPF8 HERC1 DNAJA2 RNF40 NUP88 TUBB2B SINHCAF SMC3 RPL14 STUB1 SART1 PDHB SOD1 MCM5 RFC5 P4HA2 MCCC2 HBP1 ETFA DLX2 ADD1 TMPO TUBB4B BANF1 PLOD1 ACSL3 HSDL2 HSP90AB1 RAE1 RPL22L1 SERBP1 RPL21 LGMN L2HGDH EIF4B RPS7 BUB3 TGIF2 OGT VDAC2 H2AC11 GSTP1 DNAJA3 NUP205 EIF5 FARSA XRCC6 NIPSNAP1 RPS21 HSD17B12 HSPA1B PGRMC2 UBAP2L RPL7 GLUD1 RUVBL1 RPL15 RPL27 PRDX6 TCP11L1 CCDC88A NOC3L METTL13 TUBB RPS11 P4HB ANP32A PSMB2 DDX21 HNRNPC HLA-A C1QBP BRMS1L CETN2 RRP1B INTS1 POLR1C SDF2L1 DPF2 ELOC TXN OAT SRPRB RPL11 PTCD3 MBD3 H1-3 POLR2E ACLY ACTL6A IRS4 AAR2 GNB2 HNRNPA1 TSR1 SPTLC1 AHSA1 PPIL4 ZNF281 MRPL4 PHB2 POLD2 BCCIP KIRREL1 CHD8 RPS19 LLGL1 KPNB1 RPL8 DYNC1H1 PRKDC EARS2 THOC3 PCNA PML SENP3 TP53 H3C7 ESS2 NAP1L1 RPL32 STIP1 VCP ZNG1A RPN2 PGAM5 ASPM PELP1 YWHAZ RPS27 ZWINT ATP5PO TUBA1A SF3B6 CTNNA1 CTPS1 MDH2 AIFM1 RPL24 HNRNPK EIF5A FAR1 ICMT ATP5F1C BCLAF1 XPO1 SF3B1 IRAK1 LTN1 COPA UNC45A VPS4A RPS12 MCM10 DDB1 IARS2 P3H1 SLC25A13 WDR77 PSMC1 UBN2 PYCR1 NME1-NME2 RBBP4 GTF3C5 PDCD2 RTKN NUBPL PYCR3 RPSA ELAC2 IQGAP3 ALDH1B1 XRCC5 NOM1 LTV1 SNRPB CDC45 CAPZA1 MLLT11 HDAC2 PFN2 HLA-B MNT IGF2R BAG6 RPS24 RPS20 SAP30BP EIF3F GTF3C1 FOXK1 RPL38 CRTAP EEF2 RANBP1 DLD EIF2S1 RPLP2 POLR2C HNRNPA0 MYO1B TECR ZBTB10 EIF5B LMNA NASP QPCTL PSMD1 NSUN2 FIP1L1 RRBP1 SON PTBP1 MRPL14 RBFOX2 SCAF4 MCMBP MSI1 TUFM YME1L1 CRTC2 PABPC1 SLX9 BTF3 RHOA HDAC1 ZNF507 HADHA ZNF704 TIMM23 PPP1CA NAP1L4 PRPF19 MXD4 DNAJB12 FLNA HSP90AA1 NUP133 UBR5 RPL18 NONO MRPS35 GCN1 SF3B4 PHF23 RPLP1 ATP5PD TET3 HSPB1 AATF RPS4X CCT4 TUBB6 PQBP1 NIPSNAP2 TET1 HNRNPM PPP1CB HMGB2 TACO1 HNRNPL PES1 SSBP1 CCT3 EIF4A1 RPL6 ATP5F1B CANX H3C14 PFDN2 SAMHD1 PARK7 TRIM37 EMD LAGE3 MYO1C SRRM2 MAX CHEK1 RPS17 FBL EIF3B CDK2 RFC4 MSH2 TKT NT5DC2 B4GAT1 TERF2IP H1-10 DNAJB2 SNRPA1 SF1 HACD3 SIN3B CTBP1 MATR3 TARS2 PKM DDX6 DARS1 ILF2 MDN1 EIF3E RPL30 GATAD1 SNRPD1 SDHA EIF3I SUN2 STRAP BCKDHB EIF1 PFKP RPL19 GTF3C3 NKAP PKN2 CDK5RAP1 RPS3A PPP6R3 GAPDH CALM2 RPS10 EEF1B2 CCT5 ENO1 YWHAE COX5A VWA8 RPL4 SIN3A PARP1 GLT8D1 EPRS1 CCAR2 PCMT1 DHX9 EIF3D AUP1 GTF3C6 FLNC PAF1 SLC3A2 ARL1 LRRC59 MSH6 HSPA4 NOP58 RACK1 LSG1 HNRNPF IARS1 PSME3 BBX SUGP2 TCERG1 SLC25A10 SEC16A HACL2 DNAJB6 UPF1 H2AC18 GANAB TMEM165 LUC7L2 NUP188 CKB SUCLG1 DNAJC16 LIG3 KDM1A RCC2 OBSL1 GNL3L PSMD3 MYL12A POLD3 POLR2B RUVBL2 MTR AIP CSTB SLC25A11 AGK CDK1 RCN2 ACTR2 NACA USP7 RPS2 RPA1 COPB2 TUBA4A FAF2 PGAM1 PSMA4 NOSIP MTHFD2 PSMC5 HDHD5 SORT1 STAT3 RPL10A MFAP1 DHX15 COPE SUB1 ILF3 MRPS27 GATAD2B GLO1 FANCI RPS14 NUP214 ACADSB MTA2 ATP6V1A PPIA KLF16 COQ8A DHX30 NUP210 C11orf58 PRDX3 GCDH PDIA3 RO60 SRSF11 FASN HNRNPA2B1 EEF1A1 CFL1 MCM4 MRPL37 CEPT1 DPM1 ATP5F1A MYCBP2 APRT RPAP1 YTHDF2 HIRA RSAD1 ABCF2 RPL10 TUBB3 SNRPB2 TMEM33 PELO LDHB DNAJB1 TASOR2 TRIM28 RPL37A HNRNPH2 CPSF2 HSPA9 SSR4 SSRP1 MCM2 CSE1L MYL6 ALYREF DCAF8 CABIN1 RBM39 PGRMC1 DNAJA1 SEC61A1 RPA3 TMED10 IPO7 EEF1G FBXO22 SLC25A3 CRKL ARAF SKP1 SPTLC2 RPL18A SRP68 RAF1 IMPDH2 RPS8 HLTF LDHA LAS1L NCOR1 YWHAQ DLST AMBRA1 CAD QTRT2 AFG2B CBX3 H2AZ1 SBDS CHTF18 TRIP13 CCDC47 GPKOW UBE3C ATAD3A AKAP8L COPB1 SLC25A22 NUCLEOLIN HPRT1 ATP1A1 TRMT112 SAP30 FANCD2 TTC27 PPM1G WRNIP1 XPO5 RPLP0 TPX2 MARCKS PHF8 NOL9 FAM50A CPSF6 KPNA4 ZNF395 RAD50 DDX3X H2AC6 LIN9 PHB1 CUX1 RTCB YWHAG EFTUD2 SPC24 XRN2 ACOT8 SHC1 SMC1A WAPL H2BC17 PSMC3 YBX1 GNL1 ALDH2 NDUFS3 LONP1 LDB1 CCT2 PRDX2 SF3B2 CCT7 EIF4A3 RPS15 PLS3 DDX39A PCBP1 WDR6 ABCD3 PANK4 NPM1 CSNK2B H3-3B HCFC1 HOOK1 IK MYO9B TSHZ3
Column: NIHMS1584956-supplement-4.xlsx-PSM_Halo_SIN3A_HDAC_3-Unnamed_1
Caption: (HDAC1 and SAP130) and may require these proteins for capture by SIN3A (Figure 3C; **Table S3**)

Genes (436): DHX9 RPL24 NOP58 PGRMC1 GPI STUB1 HSPA6 MDH2 NKAP DYNLL1 RPL26 SKIC8 DDX17 PSMD2 MYL6 FASN CDK1 TFAM RPL38 CSNK2A1 MTHFD1 DDX21 NAP1L1 RPL4 RCC2 AIFM1 ATP5F1B DDX41 CEP170 DNAJB6 DNAJA1 RPN1 RBM10 SCAF4 RPL18A HLTF KDM3B ICMT HSPA9 RPL27 PABPC1 H2AX LDHA ACTC1 DDX3X MCM7 RBBP4 NUP205 CCT3 TMEM33 PDHB LPCAT1 EEF2 TECR HLA-B STK3 CALM2 TXN SF3A1 DEK PTBP1 HK2 DCAF7 RPS28 NAP1L4 RACK1 ZNF281 ALYREF MAP1B RAVER1 TUBG1 RPS16 MLF2 HNRNPH1 LDHB RPL26L1 CDC73 CCT4 BCCIP PKM EIF5A CRTAP PCNA SLC25A5 NTPCR PABPC4 TMEM263 RPS12 IPO4 HNRNPU SSBP1 RPL30 ACAT1 MSH6 BBX SNRPD1 RPL36 RAN ELAVL1 PYCR2 RPS18 CCAR2 MLLT11 RPS19 RPL18 KPNA2 BTF3 NACA ATP5F1A H2AC6 TUBA4A DNAJA3 SRP14 RPL6 PPIB TRMT112 H4C16 TFCP2 HPRT1 AKAP8L SLC25A11 RPL19 CWC27 RUVBL2 SRSF3 RPL10A HSPA4 IMPDH2 RPS3 LUC7L2 LMNA DNAJB1 KPNB1 RPL21 EMD TUBB4B SINHCAF EPRS1 CANX XRCC5 VCP PHF8 UBR5 RPS15 RPL3 PQBP1 SLC25A6 STK26 SIN3A LIG3 ABT1 TKT RBBP7 RPL10 SAP30 RPS20 ATP5F1C MATR3 RPL9 NONO WDR6 PRKDC YBX3 TUBB6 SMC3 HOXD13 HCFC1 ALDH3A2 RPL8 YBX1 RPA2 HSPH1 AMBRA1 RPS10 SUDS3 POLR2B CHTF18 SKP1 MFAP1 TUBB2B GAPDH P4HB CAD RPL7A RPL13 TCP1 NUP93 HSP90AB1 SUB1 ACTA1 VIM PSMC2 KRT6C CPSF2 TPI1 HSP90AA1 BANF1 HNRNPD PFN1 CEPT1 HNRNPA3 TSHZ3 ESYT2 NUDT21 PRDX3 TOR1AIP1 GCAT TMPO PHGDH HSPA1B LAS1L PARP1 HNRNPM CLTC DHX15 HAX1 RPS27L RPLP0 HNRNPR ATAD3A RPL5 POLR2E CABIN1 NDUFS1 RPS8 SEC16A TUBB NPM3 RPL22 CSNK2B SUGP2 HUWE1 HSPB1 TAF6L HNRNPUL1 SNRPD2 UBN1 EEF1A1 NUCLEOLIN RPLP2 YWHAZ HNRNPF CCT5 HDAC1 H2BC17 RPL10L RPL17 SLC25A3 PHB2 RPS23 PPP2CA MYO6 PSMD3 HIGD1A EIF4A1 MARCKS SERPINH1 SIN3B CTPS1 GSTP1 RPL12 DDX39A MTREX RBM39 EIF1AX NUMA1 ARID4B EIF4B TUBB4A RCN2 RPL23A RPS5 IMMT OBI1 H2BC26 ALDH18A1 PCBP1 SSRP1 PNO1 RPL23 YTHDF2 HSPD1 H2AC18 RPL37A HIRA GALK1 CDC42EP1 CKB DDX19B ILF2 TIMM50 RPLP1 RPS14 SNRPB DDB1 HBP1 RPS7 HSPA4L RPS6 CHD4 PDHA1 TUBB2A YWHAE ERH AUP1 TRIM28 HNRNPL PRPF8 RPS17 MCM4 RPL32 MTA2 SF3B2 RPS4X RPL27A ENO1 MAGED2 H1-3 H2AC21 NIPSNAP1 TUBA1C ATP1A1 RPL11 ELOB RPS9 PUF60 RPL7 RRP1B FAF2 XRCC6 MRTO4 SERBP1 PGAM5 GLUD1 SUCLG2 RPA1 BRMS1L RPL28 USP33 TUBA1A CCT7 SLC3A2 SPTAN1 MYH10 H2AC11 LTV1 ILF3 FLNC EFTUD2 GANAB EEF1G DDX47 TNRC18 SSR4 XRCC1 PAF1 CPSF3 P4HA1 H2AZ1 C1QBP SMC2 CPSF6 ATP2A2 NME1-NME2 RPS27A ZNF644 FOXK1 HADHA NOP56 LMNB2 TMEM165 RPS2 CBX5 FBL IRS4 HNRNPC PELO TARDBP ACLY PPIA GTF3C1 STIP1 BAG2 TUFM DDX5 PTMA NIPSNAP2 SUCLG1 NCOR1 COXFA4 MYL12A MAGED1 RPS24 SDHA DYNC1H1 P3H1 SSB HNRNPK HNRNPAB TGIF2 ACTB RPS3A RUVBL1 RPL29 RPS15A HNRNPA1 SAMHD1 PPM1G RPS11 HDAC2 SF3B3 SART1 RPS27 PCBP2 H2BC18 MIF SNRNP200 SF3B1 MAX DPF2 HNRNPA2B1 GATAD2B NPM1 VAPA HACD3 LMNB1 DNAJA2 KDM1A GNL1 HTATSF1 BAG5 ALDH1B1 HSPA8 SLC25A10 PARP2 RPL14
Column: NIHMS1584956-supplement-4.xlsx-PSM_Halo_SIN3A_PAH4_1-Unnamed_1
Caption: (HDAC1 and SAP130) and may require these proteins for capture by SIN3A (Figure 3C; **Table S3**)

Genes (345): CALM2 DHX15 HADHB SEC16A EEF1A1 DNAJA3 C11orf58 DDX21 CPSF2 PCMT1 SUB1 STK26 MCM4 GCAT SUCLG2 RPA1 ERH NPM1 HDAC2 RPS27A NONO AKAP8L RUVBL2 MYO1C LDHB DDX41 SSRP1 RPS12 MIF RPL6 HNRNPF TRMT112 PRDX3 CDC42EP1 MFAP1 DNAJA1 RBBP4 EPRS1 RPL27 RPLP0 RPLP2 STUB1 RPL7 H2AZ1 SSR4 LPCAT1 DCTPP1 CFL1 DDB1 TUBB2B AAMP H2AC18 CPSF3 RPL10L PFN1 RPL14 LKAAEAR1 ATP1A1 SLC3A2 RPS23 RPL7A POLR2B HNRNPU NIPSNAP2 NUDT21 TUBB2A LUC7L2 HUWE1 DDX47 PRKDC EEF1G RPS24 GPI PUF60 RPL11 SERBP1 NAP1L4 IRS4 HNRNPA2B1 ACLY CSNK2B MTREX TUBB6 SKIC8 EIF4B GNL1 RPL23 STIP1 PYCR2 TUBA1A GATAD2B PPP2CA GAPDH RCN2 PHF23 BTF3 H2AC6 HSP90AB1 NOP58 DNAJC7 HSP90AA1 OBI1 ILF3 C1QBP PPIA ELOB TUBA1B RUVBL1 HPRT1 RPS28 EMD XRCC5 CTTN RPS27 EFTUD2 LGMN SSB SRRM2 PRDX2 RPS18 MRTO4 SLC25A10 FASN RPL27A CCT8 PRPF8 CANX TNRC18 MDH2 EIF3I BAG5 YWHAZ H2BC18 PDIA3 HNRNPK CPSF6 HSPD1 TUBB KPNA2 ANP32E RPL38 RPL28 SNRPF PCNA BAG2 RPL10 CHD4 CSTB SLC25A6 ELAVL1 PPM1G TUBA4A GSTP1 KRT6C AIFM1 RPL3 CRKL HSPE1 RPL8 H2AX RPL22 PABPC4 HNRNPC NAA10 NACA EIF5A MSH6 TKT TGIF2 PPP2R1A HSPA1B SAP30 HNRNPA1 NME1-NME2 P4HB RPS3 HNRNPA3 RANBP1 CRTAP CCAR2 TUBA1C H2BC17 MATR3 SSBP1 PHF8 PCBP1 RPAP1 VCP LTV1 CTPS1 TUBB4A SAMHD1 MLF2 DNAJB6 DYNLL1 RPL30 BCCIP HDAC1 PABPC1 NIPSNAP1 YWHAE ABCF1 RPS14 ATP5F1A HNRNPM HSPA9 HNRNPH1 NAP1L1 CKB HACD3 SF3B1 ATP1A3 DUT PARP1 POLR2E CCT7 RPL19 RPL13 RCC2 FAF2 SUMO2 CLTC VIM RBM39 RPS15 CDK1 P3H1 SLC25A3 PTGES3 TFAM TMEM33 CEP170 NCOR1 HSPB1 HNRNPUL1 RPS11 MAGED2 TUBB4B EIF4A1 DDX3X RPL18A UBR5 H2BC26 ICMT YBX1 NUDC CWC27 DEK KPNB1 ACTB AUP1 RPL9 TUBA8 TOR1AIP1 DPF2 CDC37 SLC25A5 PGAM1 RDX RPS4X RPL32 ATP5F1B HNRNPAB H1-3 SF3A1 IPO4 SERPINH1 HSPA6 RPS2 HSPA4 HMGB1 EEF1B2 MCM7 CDC73 PDIA4 CBX5 SET ACAT1 SF3B3 PGRMC1 PCBP2 HLA-B SF3B2 BBX SINHCAF TMPO RPL4 RPS6 DDX19B EEF2 H2AC11 PHGDH RAN LMNA DHX9 FLNC WDR6 HSPA4L MTPN P4HA1 NUP205 RPS16 SIN3A EIF2S1 HDGF SCAF4 NUCLEOLIN NDUFS1 GANAB PQBP1 SNRPD2 HBP1 RPS17 RPL18 SART1 RBBP7 NUCKS1 XRCC6 HSPA8 NME1 TIMM50 BRMS1L ATP5IF1 LMNB1 TXN TMEM165 DNAJA2 PRDX1 MLLT11 CAD NUMA1 HSPH1 RPLP1 RPL5 DNAJB1 GLUD1 TRIM28 EIF1AX PPIB RPS3A RPS8 HIGD1A ALDH3A2 RPL21 ENO1
Column: NIHMS1584956-supplement-4.xlsx-PSM_Halo_SIN3A_PAH4_2-Unnamed_1
Caption: (HDAC1 and SAP130) and may require these proteins for capture by SIN3A (Figure 3C; **Table S3**)

Genes (278): RPS18 SERPINH1 XRCC6 MAGED1 MYL12A SSBP1 RPS8 POLR2B RCN2 HNRNPA2B1 EEF2 YBX1 KPNB1 HDGF MCM7 PTMA BBX RAVER1 RPL38 PRPF8 H2BC26 PTGES3 RPL28 RUVBL1 DDX5 ALDOA TPI1 ALDH3A2 RPL7 NUDC CKB DNAJB6 RRP1B MATR3 LGMN STIP1 SSB LUC7L2 MIF CPSF3 SIN3B AIFM1 BTF3 H2AZ1 PPIA TIMM50 NME1 HSP90AA1 CRKL PRKDC CCT8 EIF1AX HSPA4L SNRPD1 SNRPF CRTAP SUDS3 RPL17 ATAD3A HSPA9 PABPC1 TUBB4B HTATSF1 RPL18 RPS11 HBP1 VCP EMD PARP1 ESYT2 RPL23A RPL23 RPS3 RPLP0 PRDX1 LDHB EEF1G CALM2 RPS20 HNRNPF RUVBL2 CFL1 MYL6 TCP1 ATP1A1 BAG5 MYO1C YWHAQ PNO1 HNRNPAB HNRNPK HSPH1 EIF4A1 BAG2 NOP58 KPNA2 PFN1 NTPCR ERH RPL11 NUDT21 PYCR2 SDHA CLTC CDK1 RPS15 MARCKS EIF4B P4HB NAP1L1 HSPA6 H4C16 RDX AKAP8L PCBP2 HSP90AB1 RPL19 ATP5F1B MARCKSL1 RPL21 TUBA1B DNAJB1 FBL PHF23 RPL13 PSMC2 NACA RBM39 RBBP7 RACK1 TUBA1C RPL4 SIN3A EIF5A NPM1 TSHZ3 ACTB TUFM TUBA4A NUCKS1 RPLP1 CAD LMNB1 RPS16 PPP2CA RPL24 ALDH18A1 RPL12 PPIB NOP56 NME1-NME2 TRIM28 H2AC6 HNRNPC RPL3 SERBP1 DNAJA1 SLC25A5 RPS4X H2AC11 EEF1A1 RPS6 XRCC5 PPM1G YBX3 RPS10 PCBP1 C11orf58 CTTN P4HA1 SUMO2 RPL14 ATP5F1A H2BC17 SLC25A6 HNRNPA1 TMPO H2AC18 NUCLEOLIN SET TUBB4A EFTUD2 DUT PDIA4 RPL5 HSPA8 SCAF4 DDX3X SLC3A2 HNRNPM PUF60 DNAJA2 RBBP4 DNAJA3 ATP1A3 USP33 RPS27L TRMT112 HDAC1 PKM MFAP1 GAPDH H2AX RPL10A NIPSNAP2 CDC37 HSPA4 RPL32 RPL27A PPP2R1A TUBG1 YWHAZ EIF3I RPS2 HDAC2 RPL29 TFAM NONO ATP5F1C PDIA3 HSPD1 TUBA1A RANBP1 CCAR2 RPL18A ACTC1 HSPA1B SAP30 DDX21 ACTA1 MTA2 HACD3 CPSF6 TUBA8 VIM ATP5IF1 GLUD1 HSPE1 RPS14 RPL22 H2BC18 SLC25A3 RPLP2 IRS4 RPS27 RPS12 DDX41 HUWE1 RPA1 TUBB H1-3 ARID4B H2AC21 EIF2S1 CEPT1 RPL8 HNRNPU PHGDH NASP DHX9 ILF2 MAGED2 HSPB1 GTF3C1 TUBB6 UBR5 SF3B1 RPS27A RPS3A HNRNPH1 NUMA1 CDC42EP1 C1QBP ENO1 HMGB1 TUBB2A RPL7A ANP32E
Column: NIHMS1584956-supplement-4.xlsx-PSM_Halo_SIN3A_PAH4_3-Unnamed_1
Caption: (HDAC1 and SAP130) and may require these proteins for capture by SIN3A (Figure 3C; **Table S3**)

Genes (364): SNRPD1 RPL32 EFTUD2 IMMT SF3B2 RPL27A MARCKSL1 CCT8 EPRS1 CTPS1 SMC2 VAPA ABCF1 CCT5 RPS2 PDHB FASN RPL28 LDHA RPL23 MIF RPL27 H2AC6 HAX1 DYNLL1 PRDX3 HCFC1 ACTC1 RPL6 PTBP1 RPL18 PHF8 RPS17 PELO DDX17 TUBA4A SERBP1 RPS3 XRCC6 C1QBP BBX DYNC1H1 RPL11 YWHAQ SAMHD1 CDK1 ATP5F1C EIF2S1 EIF5A DHX15 FOXK1 RPL3 PRKDC KDM1A SEC16A DCTPP1 LUC7L2 AIFM1 SRP14 EEF2 SLC3A2 RPL26 HNRNPD RPS20 ALDH18A1 IMPDH2 PPIB PSMD2 RPL10 DNAJA1 GPI HSPA6 BAG2 RACK1 H1-3 TARDBP SART1 LAS1L PPP2R1A ATP1A1 IRS4 DNAJA3 UBR5 CSNK2A1 CDC73 SERPINH1 YWHAZ NME1-NME2 SPTAN1 SUGP2 DDB1 DCAF7 NAA10 CHD4 PABPC1 NACA GLUD1 ALDOA TUFM NKAP RPS27A CSTB TMPO RPL29 SMC3 EEF1B2 RPL10A H2AC21 HNRNPU DDX39A TFCP2 P4HA1 H4C16 BANF1 MYH10 RPL12 RPS10 GALK1 SAP30 MAX TMEM263 GAPDH AAMP PCBP1 RPAP1 RPS8 RPS3A COXFA4 TUBB HIGD1A STIP1 CABIN1 RBBP7 KPNA2 HADHB DDX5 VCP RPS6 RPL13 RPA2 ATAD3A ABT1 TUBB2B RPL37A RPS7 HSPA4 XRCC5 PPIA MFAP1 RPL22 ILF2 TXN HOXD13 ILF3 TIMM50 HSPH1 ZNF281 ATP2A2 DDX3X H2AX MCM7 HSPB1 MAGED2 H2BC18 RPL18A TUBB4A HNRNPA2B1 RPL23A RPS14 DNAJA2 RPL7 RPL9 CPSF6 USP33 PSMC2 RPL7A STK3 PGRMC1 SSBP1 TFAM LIG3 CFL1 EEF1G FLNC ACAT1 RPL17 SUCLG1 RPL21 SLC25A6 YBX1 RPLP2 CEP170 ZNF644 PHGDH EMD H2AZ1 SLC25A11 RPS19 SNRNP200 DDX41 PCNA PRDX1 HDAC1 PARP2 NUP93 TUBB2A ENO1 PARP1 HK2 RPL4 RPLP0 H2AC11 NOP58 CCT3 HNRNPH1 PCBP2 H2AC18 MYO1C RPS9 RPS5 ACTA1 RUVBL1 SNRPB NPM3 HUWE1 MTPN PKM PUF60 RPS18 H2BC17 SSB PRDX2 RPL38 DNAJB1 RPS4X HSP90AA1 PGAM1 NOP56 CKB DHX9 RPL19 TECR RPA1 HSP90AB1 TUBA8 TUBB6 DDX21 SF3A1 HSPA9 RBM39 HIRA HLTF HNRNPL HSPA4L ALDH1B1 LKAAEAR1 PCMT1 CHTF18 RCC2 MYO6 HMGB1 SRRM2 HNRNPA3 VIM RBBP4 MAP1B AMBRA1 PSMD3 SIN3A HTATSF1 NUP205 TAF6L HNRNPC LDHB P3H1 MTHFD1 PAF1 HACD3 NUMA1 CCT4 BCCIP NME1 ALYREF HNRNPM CALM2 HNRNPAB TUBA1B GATAD2B XRCC1 TUBA1C UBN1 LMNB2 SLC25A3 HNRNPK HNRNPA1 ACTB PHB2 P4HB ELAVL1 RPL26L1 RPL8 EIF4B NUDT21 RPL14 NTPCR HSPA1B STUB1 DNAJC7 HNRNPF LMNB1 RPS12 NDUFS1 TRIM28 ATP5F1A RPS11 YTHDF2 MSH6 SKP1 HSPD1 GANAB NASP RPS15A SRSF3 CRTAP KDM3B PDHA1 ATP5F1B RPL30 CAD RPN1 RPL5 DNAJB6 SNRPF PGAM5 PHF23 NAP1L4 NUCLEOLIN TUBB4B HNRNPR MTA2 NONO RBM10 HSPA8 HDAC2 RPS28 LMNA RPS23 RPS27 EIF4A1 RUVBL2 RPS16 NPM1 RPL24 CLTC RPL36 H2BC26 MAGED1 TCP1 SLC25A5 TUBA1A HADHA TRMT112 EEF1A1 TGIF2
Column: NIHMS1584956-supplement-4.xlsx-PSM_Halo_SIN3A_PAH4_4-Unnamed_1
Caption: (HDAC1 and SAP130) and may require these proteins for capture by SIN3A (Figure 3C; **Table S3**)

Genes (145): TMEM213 TIAM2 EDF1 CLBA1 TAS2R46 LANCL3 PSMD9 STXBP1 SPNS2 H2BC18 EZH1 NDUFAF7 BARX2 SUDS3 TLR2 RPL24 FABP9 DIAPH3 PHACTR4 HSPA1B BRMS1L AIFM1 RUVBL1 AHNAK FPR3 ARID4B GRAMD1C PTCD2 MPP4 GLRX3 OGFOD1 TEX11 HSP90AB1 ARID4A CENPF ZNF493 SAP130 EIF2B5 NRIP1 TYW5 TUBB2B TUBB4B SLC8B1 HDAC2 BRINP3 LRTM3 TTLL9 IQSEC2 HSPA8 TTC7A OTUD7B COL4A3 NFE2L3 ING1 SLC25A11 LRRD1 TRPM3 ZNF705D DNAH7 PSMC3 WDR70 DHX9 MGAT2 XPOT SMC1A PFKL MMACHC ITGB1 PFAS PLD1 SMC4 ALDH18A1 DDB1 DLD GCN1 DAO FMN1 BCOR TUBA1C PFKP RRP1 MTOR IQUB SOD1 ZNF624 YWHAZ SLC15A2 HDAC1 NR4A2 PMP2 PPP6C DAAM1 PRMT1 SULT4A1 WDR82 ATP6V1A GLRA3 RPL17-C18orf32 FAM184B MTREX MSH6 CFAP46 NBPF8 TAF15 DYNC1H1 KDM1A PHGDH EFS SMARCE1 SAP30L TAS2R39 SIN3B ACTG1 TUBB SDF2 KTN1 BCKDHB SIN3A MSH2 ARIH2 NGDN ATP5F1A XPO1 RBM39 CYP24A1 EPS8L1 FRRS1 USP2 PSMC1 PAX7 MARK2 HSPA9 SLCO4C1 DNAH3 POLK RBBP7 TNRC18 CAND1 RUVBL2 TTC13 CFAP74 BAZ1A PELO DST DYNC1LI2
Column: NIHMS1584956-supplement-3.xlsx-ALL_no_contaminants-Unnamed_3
Caption: We identified 66 Sin3 subunit interprotein crosslinks and 63 self-crosslinks (Figure 1C; **Table S2**)

Genes (168): ATPSCKMT PHGDH ACTG1 PLXNA2 PFKP GOLGB1 KIF6 WDR87 SIN3B TCHH EEF1A2 DHX9 POLA1 SAMD15 TUBA1C PPP6C H2AC8 PRR14L SHISA6 TERB1 ADD1 HSF2BP COPS4 PET100 USP25 ZBTB42 MYO1H EIF2AK2 CSGALNACT1 ZNF235 ING1 MMP27 MYO6 ZNF432 HDAC2 ARHGAP32 GRK6 GAPVD1 DCST1 ANKMY2 SYNE2 EFTUD2 PIK3CG N4BP2 EIF3L PCNX1 ARID4A CCDC13 FNBP4 NADK2 CDK8 SIRT2 PDGFRL SNX13 TEX13C HNRNPA1L2 ANO4 KIF1A ECE2 DYNC1H1 PFKL ATP2A3 TRIM28 RPL24 WNT11 MICU1 ALDH1A3 B4GALT2 GCN1 DIAPH1 HSPA8 LOXL4 PSMC3 CADM4 TUBB UBN1 ARHGEF6 EIF2B5 COX6A2 ODF2 NR5A1 TTC6 PYROXD1 PPP1R13B RBP4 ST3GAL4 CXorf58 SH3PXD2B YWHAZ RPL17-C18orf32 CIT QRICH2 NEB SPTBN4 FRMPD3 SNIP1 LRP12 PSMC1 PTPN22 BRMS1L SIN3A TNRC18 DENND4A POTEF PSMD9 DGKH BLM CSNK1E DDX21 RUVBL1 PER2 CRACDL SMC1A SDF2 APOA1 GBP4 FLACC1 HK2 MSH2 PPP1R18 SOD1 H2AC1 TTN GRK4 BCKDHB ATP5F1A LRTM3 PELO SLC26A2 CFAP45 PKHD1L1 RUVBL2 CCDC30 RBBP7 HDAC1 MAGEB3 HSP90AB1 ALDH18A1 IQSEC3 MSH6 PAX7 CKAP5 HSPA1B BIRC6 TMEM35A BRMS1 LRRCC1 TRIM71 CCDC150 NMT2 PLCD3 PPP1R3B BAZ1A PDCD6IP AIFM1 XPOT SAP30L NOA1 CCDC187 KAT2B FAM50A CASP10 AURKAIP1 BNIP1 SUDS3 RBM39 KCTD4 ARID4B
Column: NIHMS1584956-supplement-3.xlsx-ALL_no_contaminants-Unnamed_9
Caption: We identified 66 Sin3 subunit interprotein crosslinks and 63 self-crosslinks (Figure 1C; **Table S2**)

Genes (119): HDAC2 DAO FABP9 MPP4 EFS POLK RUVBL2 TIAM2 MTOR SAP130 BRINP3 TUBA1C IQSEC2 HDAC1 MARK2 CLBA1 BCOR ZNF493 EZH1 GLRX3 LANCL3 DNAH7 TAF15 COL4A3 MGAT2 WDR70 KTN1 RUVBL1 CFAP74 TTC13 PAX7 TAS2R46 STXBP1 ZNF624 DAAM1 PTCD2 NGDN NDUFAF7 ATP6V1A PSMC1 ARID4A RBBP7 SLC15A2 DDB1 TUBB4B FMN1 OGFOD1 BARX2 PMP2 TLR2 ITGB1 LRRD1 FPR3 DIAPH3 ARIH2 MMACHC NFE2L3 HSPA9 WDR82 GRAMD1C PHACTR4 TEX11 ZNF705D TTLL9 GLRA3 BRMS1L SUDS3 EPS8L1 BCKDHB CAND1 SULT4A1 NR4A2 DNAH3 ING1 SLCO4C1 NBPF8 SIN3B LRTM3 PRMT1 SMC4 ARID4B TAS2R39 IQUB RRP1 KDM1A AHNAK PFAS MTREX TYW5 FAM184B DYNC1LI2 OTUD7B SMARCE1 DLD TMEM213 NRIP1 XPO1 USP2 SAP30L FRRS1 PLD1 CYP24A1 TTC7A SLC25A11 HSPA8 HSPA1B BAZ1A DST H2BC18 SLC8B1 EDF1 CENPF TUBB AIFM1 SPNS2 TUBB2B TRPM3 CFAP46 SIN3A
Column: NIHMS1584956-supplement-3.xlsx-ALL_inter-Unnamed_3
Caption: We identified 66 Sin3 subunit interprotein crosslinks and 63 self-crosslinks (Figure 1C; **Table S2**)

Genes (138): AURKAIP1 APOA1 EFTUD2 HNRNPA1L2 H2AC8 RBBP7 TRIM28 KAT2B BIRC6 B4GALT2 MYO6 PAX7 TUBA1C LRP12 SLC26A2 CCDC13 PKHD1L1 SHISA6 WNT11 FRMPD3 BNIP1 SPTBN4 EEF1A2 CSNK1E NR5A1 MAGEB3 SNIP1 CDK8 NADK2 POLA1 HDAC1 HSPA1B KIF1A PPP1R3B CCDC30 QRICH2 MYO1H RUVBL1 HSF2BP EIF3L HSPA8 ATP2A3 MMP27 IQSEC3 USP25 ODF2 PDGFRL PPP1R18 BLM NOA1 ARHGEF6 BRMS1 PET100 N4BP2 KIF6 LRRCC1 TTC6 ZNF432 CIT GOLGB1 DENND4A HDAC2 ATPSCKMT CASP10 CXorf58 TEX13C PPP1R13B SAMD15 SYNE2 COX6A2 GAPVD1 GRK4 DGKH CRACDL SUDS3 LRTM3 ST3GAL4 DIAPH1 PTPN22 TTN CFAP45 PLCD3 DCST1 FNBP4 NMT2 SIN3A PLXNA2 PRR14L TRIM71 SAP30L TERB1 PER2 HK2 SH3PXD2B RUVBL2 ADD1 LOXL4 CKAP5 ZNF235 FAM50A ALDH1A3 TMEM35A SIN3B RBP4 BCKDHB H2AC1 CCDC187 FLACC1 CSGALNACT1 ARHGAP32 TUBB WDR87 ANKMY2 PDCD6IP EIF2AK2 KCTD4 ZBTB42 CCDC150 ECE2 UBN1 PCNX1 SNX13 POTEF GRK6 BAZ1A MICU1 PYROXD1 ING1 BRMS1L NEB GBP4 CADM4 ANO4 DDX21 SIRT2 PIK3CG COPS4 TCHH
Column: NIHMS1584956-supplement-3.xlsx-ALL_inter-Unnamed_9
Caption: We identified 66 Sin3 subunit interprotein crosslinks and 63 self-crosslinks (Figure 1C; **Table S2**)

Genes (10): ING1 SIN3A BRMS1L HDAC2 SAP30L SIN3B RBBP7 SUDS3 HDAC1 SAP130
Column: NIHMS1584956-supplement-3.xlsx-Sin3-Sin3_subunits_inter-Unnamed_3
Caption: We identified 66 Sin3 subunit interprotein crosslinks and 63 self-crosslinks (Figure 1C; **Table S2**)

Genes (9): HDAC1 SAP30L SIN3B BRMS1L SUDS3 BRMS1 SIN3A HDAC2 ING1
Column: NIHMS1584956-supplement-3.xlsx-Sin3-Sin3_subunits_inter-Unnamed_9
Caption: We identified 66 Sin3 subunit interprotein crosslinks and 63 self-crosslinks (Figure 1C; **Table S2**)

Genes (10): SIN3B HDAC2 RBBP7 SAP30L SIN3A SUDS3 HDAC1 BRMS1L ARID4A ARID4B
Column: NIHMS1584956-supplement-3.xlsx-Sin3_subunits_self-Unnamed_3; NIHMS1584956-supplement-3.xlsx-Sin3_subunits_self-Unnamed_9
Caption: We identified 66 Sin3 subunit interprotein crosslinks and 63 self-crosslinks (Figure 1C; **Table S2**)

Paper: PMC7217224 (part 3 of 3)
